Gene lists read by software from the paper's tables and supplementary files (Rummagene). Names were converted to human gene symbols, whatever the organism studied; row order is not kept.

Genes (55): ACADM, ACADVL, ACLY, ACOD1, AHR, ARG1, CD36, CPT1A, CPT2, CS, ENO1, FAS, FOXO1, G6PD, GAPDH, GLS, GLUD1, GOT2, GSS, HADHA, HIF1A, HK1, HK2, IDH1, IDH2, IDO1, KEAP1, LDHA, LDHB, LIPA, MFN2, MT-CO1, NDUFB8, NRF1, OGDH, OPA1, PDK1, PDP1, PFKFB4, PFKM, PKM, PNPLA2, SCAP, SDHA, SLC1A5, SLC2A1, SLC2A3, SLC7A11, SOAT1, SOD2, TALDO1, TFAM, TOMM20, VDAC1, XBP1
Column: NIHMS1615049-supplement-2.xlsx-antibody_QC-Protein
Caption: (N = 3). Samples were stained with 18 phenotypic and 27 metabolic antibodies (see **Supplementary Table 1**)

Genes (73): ACACA, ACADM, ACADVL, ACLY, ACOD1, AHR, AKT1, ARG1, ATP5F1A, CD36, CPT1A, CPT2, CS, CYCS, DNM1L, ENO1, FASN, FOXO1, G6PD, GAPDH, GLS, GLUD1, GOT2, GSS, HADHA, HIF1A, HK1, HK2, IDH1, IDH2, IDO1, KEAP1, LDHA, LDHB, LIPA, MFN2, MT-CO1, MTOR, MYC, NDUFB8, NFE2L2, NOS2, NR4A2, NRF1, OGDH, OPA1, PDHA1, PDK1, PFKL, PKM, PNPLA2, PPARA, PPARG, PPARGC1A, PRKAA1, RPS6, SCAP, SDHA, SLC16A1, SLC16A4, SLC1A5, SLC2A1, SLC2A3, SLC3A2, SLC7A11, SOAT1, SOD2, SREBF1, TALDO1, TFAM, TOMM20, VDAC1, XBP1
Column: NIHMS1615049-supplement-2.xlsx-antibody_QC-Gene
Caption: (N = 3). Samples were stained with 18 phenotypic and 27 metabolic antibodies (see **Supplementary Table 1**)

Genes (28): ACADM, B3GAT1, CD27, CD4, CD69, CD8A, CHMP2A, CPT1A, CS, CTLA4, ENO1, GAPDH, GLS, GOT2, HIF1A, HK2, IDH2, LDHA, NRF1, OGDH, OPA1, PFKFB4, PTPRC, SLC1A5, SLC2A1, TNFRSF9, VDAC1, XBP1
Column: NIHMS1615049-supplement-2.xlsx-panel_Invitro-Target
Caption: (N = 3). Samples were stained with 18 phenotypic and 27 metabolic antibodies (see **Supplementary Table 1**)

Genes (21): ACADM, CD36, CD4, CD8A, CHMP2A, CPT1A, CS, G6PD, GAPDH, GLS, GOT2, HADHA, HIF1A, HK2, IDH1, LDHA, NRF1, PFKFB4, SDHA, SLC2A1, VDAC1
Column: NIHMS1615049-supplement-2.xlsx-panel_Invitro-Target_2
Caption: (N = 3). Samples were stained with 18 phenotypic and 27 metabolic antibodies (see **Supplementary Table 1**)

Genes (22): B3GAT1, CD14, CD4, CD68, CD8A, CPT1A, CS, ENTPD1, G6PD, HIF1A, HK1, LDHA, PECAM1, PKM, PROKR2, PTPRC, SDHA, SLC1A5, SLC2A1, SMN1, VDAC1, XBP1
Column: NIHMS1615049-supplement-2.xlsx-panel_MIBI-Target
Caption: (N = 3). Samples were stained with 18 phenotypic and 27 metabolic antibodies (see **Supplementary Table 1**)

Paper: PMC7878201
